Gene lists read by software from the paper's tables and supplementary files (Rummagene). Names were converted to human gene symbols, whatever the organism studied; row order is not kept.

Genes (1888): TAC4, PNMA6A, MUCL3, MRPL24, OR2T29, PRM2, VIPR2, ANXA2, MRPS5, SEMA3D, SLC34A1, RABEPK, KRTAP10-10, SRSF3, LYZL6, BMP8B, OR10S1, PDCD6IP, RBKS, COPS2, MAK, DZANK1, COL27A1, OR4F17, BDH1, TAC3, RNASE7, ATG7, ITIH5, PSMD2, ZNF195, EPO, PLA2G2F, UBXN6, TEPSIN, PHACTR1, RHBDD3, GDAP1L1, KRTAP9-2, PDCD2, CTSC, VANGL2, TRMT2B, CTBS, CALD1, SPRR1A, DNAJB5, C18orf32, GPR119, PRR5L, KCND2, SLC2A11, RBFA, FAM13A, CCDC33, TRIM27, VWA3A, CABP1, TNR, CYP11B1, C10orf71, OR8J1, TAAR8, PNN, TPD52L3, NCF4, TOR3A, STIMATE, GOLGA6L1, ZNF587, GRIN1, BCAN, MUC17, HRG, BGN, IL33R, BIRC5, MST1, CTAG1A, CST4, ZNF687, WAC, DPM2, IL31RA, KRTAP5-1, AP5S1, KCNH6, SRPX2, SLC35G1, WSCD1, VAMP3, ODC1, SLC22A11, TREM2, CCDC177, SPRR2D, OBSL1, RET, CFHR2, OR2B11, GDE1, AP3B1, CIMAP1A, ATP6V1B1, LMOD1, ASPSCR1, SPCS1, MUC21, HCAR1, GJD4, FGFR2, EDDM3B, PDLIM4, LURAP1, NKX2-1, HSPB6, GSN, MUC2, ERVV-1, SRXN1, SSX4B, RALGPS2, MUC7, TPK1, WASF3, WDR91, CTPS2, USP39, XCR1, RIPPLY3, SULT1A1, ULBP3, OR2F1, NABP1, RNASE8, ATP5F1C, FXR1, JAGN1, ITPRID2, ZSCAN2, KRTAP19-3, ARMC9, S100A2, MESP1, DSTYK, SFTA2, GJC3, OR2T12, FBXO42, ZNF394, GOLM1, YIPF5, ARHGEF19, SSTR1, CKAP4, DSPP, SFT2D1, TBL1X, MED18, KCMF1, C14orf180, FER1L6, TRAPPC4, HOGA1, PERM1, RHBDL3, GATA5, HMGB2, HSPB7, PPIA, OR1D2, DUSP12, DMBX1, DPM1, VHL, CPLX3, KRTAP9-4, DRD5, PWP1, HEXA, DRAM2, ETHE1, EPSTI1, AK5, TRAPPC2, H2AC6, C10orf67, PRM1, ECHDC1, ABRAXAS1, FABP6, IL3, APH1B, GPIHBP1, SOX2, TTC9C, PPM1A, IWS1, SPSB4, ATAD3C, CXXC4, ARHGEF10, TSHR, A1BG, C18orf21, SCGB1A1, DCC, MC5R, SOX30, ADIRF, GARIN3, ZNF273, SNPH, PDCD6, DLX3, CAMK2B, SSX7, ZNF841, P2RX2, PNCK, CCT3, EMC4, FBXW10B, KCNA5, ZDHHC1, ADCY5, ARSI, GPA33, TTYH1, KYNU, ATP6V1D, MTCL2, GRIK5, TIMP1, CEP128, DNASE1L1, DEFB108B, VCX3A, KRTAP10-1, LGTN, EIF1B, MYBPH, NMUR2, LCN15, NRXN3, RAE1, CITED2, IFT57, SPMIP8, OR4M1, ENTREP1, KRTAP20-2, CPPED1, MAGEC3, BUD13, ATM, PAAF1, KRTAP20-3, SLC10A6, OR56A1, ZNF506, NLRP12, LHFPL7, TMPRSS7, SSX4, MFAP1, CYP1A1, FNDC3B, KANK4, WDR54, STYXL1, GSTT2, TM6SF1, ARVCF, MB21D2, SPRR4, SPDYC, MROH1, KRTAP3-1, LAMA1, STK31, C22orf31, OR10G9, SHCBP1L, OR7A5, ADRA1B, SUGCT, CYP26A1, MAP2K5, GLOD4, LALBA, CAMKK2, SLC13A5, KLRG2, ASB14, SPACA6, SLC23A1, ZNF589, TPSAB1, ZNF143, UGCG, EBF3, PTX4, NUDT3, PRSS22, SETD6, PNP, IFNA17, TMEM174, NEURL3, PDE2A, SLC7A8, PRDM2, ROBO1, DCANP1, ABHD5, GSTM5, C1orf94, ACSM5, XRCC2, OR7A17, AQP1, A1CF, SYNPO2L, EXOSC1, KRTAP6-1, RBM42, INO80C, GPR176, HOXC12, ISM2, RASL10A, OBP2B, SPRR1B, HFE, EMC1, ZNF66, ATP5F1B, NTRK3, FAM186B, COMP, OR4A5, BASP1, PSG11, LYZL1, KRTAP19-5, KLK5, CPT1B, CCL21, SORT1, GFRA4, OR6S1, RSPH6A, IRX4, KLK9, C1orf116, ABO, CIDEA, CLIC5, TAF11, FGF11, AP3B2, GNRH2, PTTG1IP, CHRM4, TP53INP2, FGF17, ABCG4, VCX2, APH1A, KRTAP20-1, MICALL2, KCNK9, MED10, ROR2, SYN2, HES2, CDHR4, XAGE1B, LCE4A, NSMAF, ZNF474, PIGM, PHOX2A, CCN4, CDHR2, CNOT10, ARTN, NFKBIZ, NUDT16, PHF10, CYP2A6, IFNA4, NOXRED1, TLCD3B, OR1F1, HIBADH, NPAS2, CSRP1, OR52L1, FBXL5, FLT4, LPIN2, CYP2F1, GNG13, ADAMTS2, TSPAN15, HES5, OPRPN, CCNI2, OR4Q3, KRTAP19-7, MED13L, ZNRF1, PAX4, TMC2, LMO4, CHRM1, SIAH2, PSPN, CX3CL1, USF1, NFIC, CACNG4, CLCC1, NUDT5, PDLIM3, SRSF1, PEX19, NFKBID, WWC3, OR1J1, FAM120C, TRIM43B, TCTA, TMEM37, SVBP, CTXN1, ARF4, RBP5, NDRG4, PRDM4, WNT3, PDGFB, HRC, PGK1, PLAAT5, PRSS55, ACSL1, SS18L1, GAB4, DMTF1, TMEM106C, RARS2, MYL4, MYO5C, UROS, BECN2, SPAG9, ZRANB1, BCL2L10, OR10R2, NUP153, ZNF148, LDLRAD2, OR4N4, PKLR, COA8, SCARA3, RBMS3, CCDC74A, GOLGA6A, NXF3, SPINT2, PRSS50, GPC2, SPANXN1, THBD, KIF13A, LRP8, SPANXA2, PLPP2, ZIC5, ALG9, HMGCL, WFDC10A, THEM5, ACTL6B, SLC22A4, C1QL1, CIMAP1D, HTR3C, EMP2, WFDC10B, CYP2C19, CDCA2, EN2, DTD1, RHO, RPN2, SLC6A17, DNM1, OTOG, OR2M2, LRRC27, GDF1, CDK4, ANP32B, DDIT3, TMEM70, PDE4B, TAX1BP3, SACK1E, LCE3E, BCL2A1, BPIFA2, SPP1, TRH, CCDC28A, CNNM3, SCARA5, IGFL3, TAFA3, GPR173, TBC1D21, BLOC1S1, RSKR, OR5K4, LYNX1, TRMT61A, HCRTR1, PSORS1C2, AKR1B10, PPP2R2A, SPANXD, FAM47C, SMN1, CSH1, SLC25A18, CACNA1E, MEDAG, KRT80, NDUFS3, KIAA1755, ARHGEF35, XIAP, HMGB4, MS4A13, MTG2, ULBP2, PLA2G4F, MEA1, ESPNL, PSMA3, OR10K2, PRELP, OR2T11, PPM1G, SBNO1, OR9A2, MGAT5B, OR52K1, RBM34, OR9G9, MTX1, BDKRB1, WDR76, VWA2, OR1M1, MGST3, ZDHHC11, THOC5, OAF, MMP26, ZNF528, UPK2, PTGS1, GPR32, EMID1, KHDC3L, GPR39, STT3A, PROC, PSG6, JPT1, GPRC5C, ING3, UBR2, C1orf210, GYPE, MIDEAS, KRTAP23-1, PPY, TMEM171, PNPLA7, MALL, UPK1A, CYP2W1, ZNF337, CALML6, POLR3GL, SATL1, PCLAF, GPR139, SPANXB1, MAB21L4, IL9R, LTBP3, MRPL51, MBD4, ACSM2B, MRPL54, AKT1, SEMA6B, ACOX1, SPTB, SYT17, FGF8, SF3B6, TRIM74, FBN3, TMEM160, SLC35F6, SLC25A37, USP43, GBP1, ZFP82, PCDHGA2, PSMD7, CYP1A2, PAGE1, SPRR2A, UGT3A1, PHOX2B, KRTAP4-1, ARR3, DAND5, CYP26B1, TLE3, PTH1R, MROH7, OSGEP, CREB3L1, TMEM39A, CWC25, ZNF585A, GRM4, C19orf73, HEBP2, OR2S2, PROSER2, TIMM17A, CHCHD5, TFAP2D, C1QTNF9B, P2RX3, REG3G, PORCN, CFAP65, KRT78, NOAZFP, ABHD2, ETS2, YBX2, PSKH2, IFNA13, KAT6A, RABGGTB, FDFT1, NPRL2, FUCA2, KRTAP5-8, DHRS7B, DPP6, LCE3B, KRT76, APOC2, SSX2, CLDN2, MS4A15, ENSA, RHOB, SYF2, FEZF2, IL20, NR0B1, AMER2, CCSER1, GSTA1, IFIT1B, GAGE5, ETV2, AMBN, HS1BP3, OR6B2, ANKRD33, SYNGR4, COX11, HTRA3, VCX3B, SPEM1, KISS1R, PRKAG1, HMGB3, VWA5B1, RGS6, PINK1, CMBL, UMOD, SPATA31A7, DACT2, KRTAP10-9, H3C11, MYO5B, VPS33B, PDE4C, USP17L2, MXI1, FZR1, PSD, MPZL1, RARRES2, DUX4, ATP1A2, KRTAP10-12, SOD3, FAM43B, MXRA8, GSG1L, TULP2, SMIM8, CEMIP2, DNAJB11, PAGE4, TGFBI, CREB3L3, FOXJ1, GLDC, CST6, DMAC1, AFF2, RCBTB1, SLC6A19, RTN4RL1, WNT9A, CCDC85B, PAM16, SERPINB9, SPSB1, AQP7, HTATIP2, KRTAP19-8, TMEM81, POLR1D, PCDHB7, CIRSR, TTLL10, SLC45A2, CD79B, OR1Q1, SPACA4, EMG1, CTAG1B, MFRP, B3GNT3, FEV, C16orf78, UBE4B, TRIM21, KRTAP10-2, MIOX, MTO1, OR10AD1, GAGE2E, ZDHHC5, CTAG2, NPL, SLC36A2, HAND2, SPATA3, MAGEA4, CGNL1, PCTP, RSPO4, HOMER2, TSBP1, VCY, LYPD1, ANKS1A, LINGO1, IFNLR1, BCL6, A2ML1, PCDHB13, PLEKHN1, CLCN2, ZNF281, CHIC2, IVL, CHRNB2, NR1I2, KRT77, DNAJC25-GNG10, UBE2R2, KCNK12, PCDHGA4, CST2, INSL6, METTL27, MRFAP1L1, CYP4A11, ATP5MK, ZNF106, SMPX, CSAG3, CACNA2D3, FTHL17, GOLGA6B, PSMD4, AKIRIN2, FOXA2, LIN7C, COMMD3, NDFIP1, HR, GLIS1, CGB5, BCL2L14, BABAM2, RTBDN, ZHX3, EIF3I, MUC16, CHRDL2, ALPG, ST8SIA2, IL36R, HROB, BSND, BPIFA3, GPAT2, GABBR2, ACOT8, PEF1, DRD3, SFRP2, GARIN1A, OR4F29, MAK16, CCDC74B, ATP6V1G1, CCL14, MASP1, KCNMB1, PRODH, TCL1B, ADPRHL1, IGSF9, SLFNL1, IDS, ARHGAP40, CEL, TSPAN17, BTN1A1, IL13, KRTAP9-3, HMCN2, PSMD14, ZNF3, SERINC5, PCBP3, PROKR1, ODAD1, HCCS, FITM1, TMED3, BPHL, OR13F1, SSX1, THYN1, FAF1, TPD52L1, ANGPT4, STAC, CPNE9, HOXB7, SEZ6L2, TRIM36, PITX2, RCOR2, ESRRB, GPX7, KCNK5, GH2, LHX6, B9D1, HCN4, IRF9, USP6, RBP2, DDX47, OR4E2, IGSF3, KRTAP5-2, FUT3, ZMYM6, PRB4, OLFML2B, KRTAP19-1, CFLAR, MED27, CDK7, ERP29, CSAG2, TMEM132D, KRTAP5-10, LRTM2, FNDC8, GID8, GAS1, RNF183, SOD2, PLA2G2A, TMEM266, ZNF250, AQP2, CTPS1, RFPL3, APC2, POU2AF2, AFF4, KIAA1217, KRTAP19-6, CLDN11, DNAJC15, ODF2L, SFTPA1, XAGE5, DMRT2, SOX10, AGFG2, TTN, DPF3, PLAUR, SPRR2B, GNG12, TRIOBP, CYP2A7, RBPJL, RDH11, MFSD6L, HSPB9, PPP2R3B, KRTAP4-12, DUSP15, GOSR1, SMPDL3B, CEBPB, TEKT4, SEMA4C, LRRC2, PSMB7, ZNF490, PLCD3, TNFSF10, LYRM1, ZNF787, COL20A1, THG1L, KRTAP10-5, ERBB3, ARSD, GJB4, ECHS1, BEND2, GDPD2, GP2, SEC63, RNF7, OTUB2, OSGEPL1, LPGAT1, SCRT2, AK2, HMGXB4, MAP4K4, HARS1, CLEC18C, CCDC125, CAPN6, OPRD1, CCDC122, SEC61G, NBAS, RAB32, SGK3, HPSE2, PROM2, F7, TNFRSF1A, OTP, RNF41, PPIL3, HTR6, HS3ST3B1, RILP, PRPH2, ADGRF5, PLEKHG6, AIPL1, SAR1B, FOXD4L6, PAX6, ZNF425, NDUFA2, RO60, UNC80, GGT6, POTEE, STC1, OR10H3, CES3, HEY1, EVPL, MYOG, CAMK1D, FGFBP3, XAGE2, IRF2BPL, CDH3, PYY, PLEKHA8, SCNN1D, FOXB2, SPEG, SSTR3, SYN3, MYH7B, CGB8, COMMD7, KREMEN1, GATA3, SERPINH1, CAMSAP3, ACRV1, FOXRED2, TMCO6, SMN2, QPCT, STKLD1, SRI, HK2, EAPP, RBX1, KCTD8, SLC39A4, DIABLO, PTGER3, FHL2, CD209, SDCBP2, CHFR, ARL17A, CBLL2, SLC35E3, SPINK4, H1-8, PDIA2, SOX9, APTX, ATP2A1, IL17RE, SLC35D2, SLC25A44, NPPC, ZNF761, KRTAP10-8, DRC5, ADAM33, PPP3CB, SRD5A2, GNAT1, GATAD2B, TINAGL1, C1QL4, IFNA1, CATSPER1, MAPK8IP1, LURAP1L, VIPAS39, FETUB, LDLRAD1, ERAS, DEGS1, KTI12, OR10H2, ZNF117, GAB2, PSMD6, TMEM151A, PFKFB1, NKTR, HOXA11, UQCRC2, SLC5A8, OR2L3, OR6Y1, AEBP2, HOXA6, ATP10B, KRT20, NYNRIN, TEX19, DCTN6, LCE1A, POLE3, CHST15, RNASEH2A, CFAP119, ZNF750, CEACAM19, PTPRH, TAAR5, ARHGEF5, PITHD1, DQX1, RABGAP1L, POLR1C, MAD2L1BP, STK4, CPA1, PRSS54, OR1L6, SPRR2G, PRRT2, TBX5, NEDD9, GPR18, TRIM15, TIMM22, MANBAL, KLK3, GABRP, AHI1, ADM2, DROSHA, KRT38, LINGO2, RGR, OR5A1, PKD1L2, MAP3K4, MAF, TREML2, ZFAND4, OR5C1, ZNF442, UTS2B, KCNA6, SLC7A10, SBSN, SPATA4, ADAMTS7, MUCL1, MTHFS, VKORC1L1, COX7A1, UMODL1, BAGE5, DISP2, OR2A1, TMEM217, IL13RA1, ZNF395, PHF8, OR4N2, KLK6, RASSF4, TM7SF3, CELA3A, RAB31, ZNF844, LRRC7, RIT1, PRKAR1A, EPS8L2, OR5T3, MIS18BP1, PASD1, PHF23, ITPK1, HBS1L, OR10A5, MLNR, PCDHGA3, DGCR8, KCND3, ZFP41, ADAMTSL3, DENND10, NUDT21, PSORS1C1, DRAXIN, ZNF222, KRT24, EPHA8, SYT3, UGT1A10, ZNRD2, KRTAP19-2, TUBAL3, FAM178B, CRIPTO, OR4A16, KLK11, CARD10, OR1E1, DACH2, ASGR1, DMKN, TMEM11, ESS2, HEMK1, OR1I1, CDRT15L2, CARS2, CCDC78, OR2AG2, LCN12, OCEL1, CCK, CSH2, TGM4, KRTAP5-6, SLC25A51, MRPS9, ELOA2, SPRR2F, OR51D1, PROKR2, BLOC1S2, ELP5, CSDC2, OR9I1, GSTA3, ASAP1, ENPP6, KRTAP21-3, MAL2, TMPRSS3, TOB1, PCDHGC5, SLURP1, C6orf136, MMRN2, CTRL, ANKRD30BL, ZNF726, CFAP74, KRTAP12-1, HCN2, GALR2, EBF2, KANSL2, GNL3, KRTAP12-2, IMP4, PACRGL, DRICH1, SNRPA, PPM1F, RPL3L, KRTAP1-3, CCDC25, CELA2B, TNS2, MTNR1B, ZSCAN10, PPARA, GATA4, H3C15, HIF3A, GNG10, H3C1, PLEKHS1, ANKHD1, CYB5B, COX4I2, MPPE1, CRYGN, KRTAP21-2, ZNF197, MLLT10, CAPN2, FIZ1, P2RY4, CRX, KATNIP, IHH, KRT23, TEX35, APOA5, RTN3, CCNP, TGM1, NDUFA10, CDC123, SPANXA1, FCAR, M1AP, PSMB6, FOXB1, ALS2CL, CACNG7, NOTUM, RPGRIP1L, TIGD1, RAX2, CHRNB4, IFIT3, KRTAP13-2, KCNB2, ZNRF4, ACOT9, RARS1, DLX1, SNAPIN, PRAMEF25, TM6SF2, RUNDC3A, FKBP6, LCE1E, ATCAY, MTARC2, NLRP3, NME9, SLC22A25, AVPR1A, PPP6C, WDPCP, TEX13A, OR10A2, ATP12A, STXBP5, TRAPPC12, CSHL1, HNF4A, CDSN, CHRND, SLC26A1, LELP1, INMT, KRTAP6-3, GRHL3, KRTAP1-5, CALML5, KRTAP21-1, DYNLT1, AKR1A1, USP26, CHIA, DDX55, MLXIPL, MEF2C, GARIN1B, PUM1, NLGN4X, KRT13, ATP9B, DYM, PCDHB16, LMX1B, OR6M1, GUCA2B, KRTAP12-4, ETFA, KRTAP19-4, SRCIN1, SOCS1, LMAN1L, GSTM4, KCNIP1, SHOC2, CD55, SMARCD3, DTNBP1, SLC29A4, TAF12, GARIN5A, GPR4, FXYD2, OR52W1, KRTAP9-8, PTAFR, OR2T27, OR10P1, COA1, GCGR, SPIN2A, VCF2, FLG, RAET1G, SLITRK2, PTK7, MYPN, BCAM, RPA1, C12orf43, DDI1, MFSD12, SLC1A6, CILP2, CSF2, KARS1, TBX10, UBR5, EZHIP, IFNW1, TBXT, ONECUT1, OR8A1, TEX13B, PTPRN, LHX9, TSNARE1, HERC2, KRT3, GABRR2, SUMF1, OR2T5, FUT6, KRT71, MPV17L, RNF123, CTLA4, MME, OR4F6, BCAS4, FCAMR, KRT4, KCNQ2, MIA3, IL36B, QRICH2, LRRC18, SLC3A2, OR10G7, SLC29A1, OCIAD1, SYTL1, TRPV6, MTMR11, UCN3, AMELX, GAGE4, PSG9, TAGLN3, KRT74, IFT22, C10orf90, SEC11A, ABRA, KRTAP10-11, LYZL4, LST1, CRYBA2, CLDN4, ZC3H15, WNK2, SACK1G, DCAF12L2, FARP1, TNFRSF6B, CLEC4M, PSMA5, MYT1, MAP1LC3C, SUN5, CRIPTO3, ADD2, EPN2, EBNA1BP2, TPGS2, LRRC32, OR52B6, BAIAP2L2, LRRFIP2, SF3A3, GOLGA2, FAM124A, OR4C12, OR10H5, OR6B3, ZNF470, ZFHX2, IL1RAP, FAM3D, WLS, HSF2, LCN6, RNF141, PHF14, PSG3, OR8B3, IYD, COL11A2, SLC7A14, ANO7, RPS6KL1, COX8C, CCNDBP1, OSER1, ATF7IP, SYNDIG1, BANF2, MUC20, PSPH, PRRC1, SMR3A, CNTNAP3B, CCDC8, VPS37C, WNK4, SIRT6, POTEB, CDR2L, MAPK12, TBC1D10B, IL9, TXNDC5, LOC389831, FAM181A, NFIL3, CSTF1, NRROS, ERG, POU3F4, OR1L4, PCDHA4, KRTAP5-9, RPRD2, FBXO9, OR2L8, OR2M5, UBE2E2, GJD2, PGBDF, F2RL3, VCX, TENT5A, IMMT, KRTAP6-2, VAMP7, MST1R, DCTN2, GOLGA8F, VN1R1, THPO, GAGE8, CCDC106, IQCF2, MKRN3, FTCD, FADD, DUX1, FGF22, LYPD4, SPDYE2B, KRT36, PLA2G1B, CACNG3, TNP2, SENP6, KLHL29, PSMB8, MNMIP1, PLLP, WSB2, PAX3, UNC93A, MRPL52, NOL10, BIN3, SLC1A7, DYNC2LI1, LCE3D, LCE1F, RASD2, SCGN, PSG1, ACR, SLC12A6, ELAVL3, DCAF12, TTC39A, HEXB, P2RX6, DAO, FOXC2, FBXL12, PKNOX1, KRTAP5-7, CNFN, DEFB129, CYP46A1, MAGEA8, SHF, RNF130, PCGF5, RNF115, MAB21L3, DUSP8, SP1, CUL2, MDFI, HOXA7, ANKRD20A1, PRSS1, ZNF780A, CKM, GRSF1, AQP12A, HTRA4, SLC66A2, AGTPBP1, MRPL30, HSD17B2, CTSB, GSG1, HDIP1, FNDC5, TRIM42, PRDM9, CDYL, OR8H2, PI3, H1-1, ZNF614, SCN2B, PRAMEF4, TSPYL1, FBXO27, TRIM31, ASIC2, EEF2KMT, CKLF, SMIM7, CFDP1, DNAJC2, ZDHHC11B, FAM167B, SLC38A2, HIPK4, KRTAP4-4, CISH, GIPC3, TBC1D26, AMFR, YIPF1, RMP64, C11orf68, MRGPRX4, NCKAP5, TESK2, AMOTL1, IL36G, CDCA7, SMARCC1, FCN3, ERP44, KNDC1, TGFA, NMT1, SPATA31F1, SPATA31H1, PARVA, HTR3D, GATD1, NUTM2E, CRTAC1, NEU4, KRTAP10-6, NKD1, YAP1, GH1, OSR1, PCCB, KLHL28, PANK2, DRP2, OR8K3, R3HCC1L, KCNB1, NKX6-3, METTL3, VAMP2, SAMD9L, PLEKHB2, FMO3, PCDHGA10, ZNF565, GYPB, OR8G1, SLC47A2, ERVW-1, HTR4, PRDM11, TOX2, KRT35, AZGP1, RHBDF1, MNX1, HRH4, RIPK2, PSG8, GAGE2C, SCUBE1, SPG11, SF3B4, GABBR1, OR4C46, PEX16, TRNAU1AP, GSX2, TTLL7, FAM110D, PRB3, SLC11A2, B4GALNT1, GALNT16, ZIC4, TUBA1A, FRG2, OR2M3, UGT2B15, NOP58, CRYBA4, GAP43, PI4KB, MDGA1, FXYD4, RYK, RND2, CRYL1, ADAMTS13, OR7E24, SFRP5, KIRREL1, AMER1, LYZL2, IL36RN, VN1R4, KRTAP13-1, HHEX, ASCL3, HRH3, NSL1, ABHD3, TTLL2, GABRA3, FAM90A9, MTCH2, TICRR, CHAC1, OR11G2, PLEKHG4B, CDA, PPP1R27, MS4A5, NEUROG3, CDC27, RAB2A, DCPS, ADAMTS12, KRTAP5-3, MAMSTR, LRRC73, CDT1, PAMR1, SPATS2L, APP, ANAPC15, TOP1, WNT3A, PXK, ABLIM2, DNAH3, HAUS4, USHBP1, DGKK, CT47A11, FAM170A, SIRT3, GDF5, TRIM55, DOK7, TM2D3, GIMAP4, NPSR1, CST1, FBXW9, LCE1D, SLC22A13, AIRE, RNF10, ZNF253, OR1D5, FBXO43, KIF13B, PRODH2, KRT75, DAG1, TM2D1, PCDH10, NFE2, PCDHB3, SFTPB, KIF9, PNMA5, HSPB2, KRT18, CCDC184, MROH2A, C17orf78, FOXL2, CACNA1G, NPC1L1, KLK12, HTR3E, COQ9, ABCC12, RPRML, SGSM2, TNFSF15, PSG4, BAGE, AGBL1, OR10H1, TLR10, OR2T35, NANOG, POLR3K, C1QL2, RASL12, PRMT2IP, OR5D14, CSAG1, HLA-DOA, NAMPT, CEP63, KRTAP1-1, ACKR5, CCL25, CYP27A1, OR7C1, CLIC6, IER3, LY6D, PICALM, SULT1A2, BTG2, FOXL1, OR2H2, ZNF155, KPRP, PYGL, DRG2, ADCY10, B4GALT2, IFNA21, NEK6, NQO2, ABTB2, USP34, ARHGAP42, HAS3, ASS1, C1orf87, FAM194C, INTS12, TXNDC2, SH2D5, CPA5, SNCA, PCDHB5, CELA3B, WNT2B, METTL17
Column: 12906_2013_1937_MOESM1_ESM.xlsx-DEGs-Unnamed_1
Caption: Based on the DEGs of DHAS and LDSDS (Additional file **1**)  Additional file 1: DEGs of DHAS and LDSDS. (XLSX 375 KB)

Paper: PMC4192401
